Paper: PMC12627835 (part 4 of 5)
Source: Rummagene, which extracts columns of genes from supplementary tables. Genes are given as human symbols even where the study used another organism, and not in the table's order.

Column: 41598_2025_24352_MOESM3_ESM.xlsx-kirp-Genes
Genes (1310): TRIM2 LRP8 CETN2 CLCF1 EIF5A2 NCSTN SPRY4 SYNE2 TEK THG1L GDAP2 STAT5A LRRC32 NISCH TSHZ3 SDC1 EPAS1 ZNF280C DYRK1B PLEKHH2 RBM12 PPT2 MBD1 P4HA2 XPOT ACVR1 POLA1 HDAC11 AP3S2 TOM1L2 ZNF559 NDRG2 USP32 MIB2 PFKFB3 BUB1B KIF18B COL12A1 DTX3L NCK2 GNA13 ERG ZC3H8 MAPK6 HPN SLC22A3 UBD UCP2 LZTR1 FASTK NEURL1B WIZ MT1X TRIP12 ZNF267 NOS3 CTNNAL1 CPNE3 CABLES1 BZW1 GEMIN4 RBMS1 ZNF132 CDCA4 MUTYH FBXL2 COPA INPP4A DFFA DPH1 PTCD3 GLI1 ITGAV UBAC2 DIAPH3 KLHL22 ANPEP TRIM38 MORN4 SLC2A12 CRELD1 CDH11 ADAMTS5 TSKU TBPL1 BANK1 PPP1R3B CREB1 GPN2 BCL9 PPA2 FOXD2 CCNK CHCHD10 CHRNB1 DIAPH2 NUCLEOLIN MACC1 SGSM3 MEPCE CASP8AP2 CENPQ ZDHHC6 CBFA2T3 RPL10 UBA5 COMMD6 CRLS1 EPS8L2 ZNF185 DEF8 CDC73 PPP1R3G TMEM8B SLC39A8 ZBTB46 SNX16 UTP23 RRP1B HMGCL FCHO2 PDE10A HEYL AZIN1 OTUD3 FBXL5 LRRFIP2 RNF103 SLC35A4 ADAMTS4 MECR MAPK10 VPS25 PCGF3 SYAP1 CUEDC2 ATG7 RNF2 TPD52 ZNF429 MAPKAPK5 DEDD TYW3 ZNF23 PDZD2 HDLBP CDCA3 DUSP28 RAB3GAP2 SLC7A5 TMEM204 ST3GAL2 RANBP6 NDUFV1 CXXC1 CTNNBIP1 EIF2S1 YEATS2 MDK ANGPT2 SPTLC3 ZIK1 PRICKLE1 APBB1 TMEM107 GNG7 KLF11 ZSCAN2 FXR2 ZNF473 WIPI2 EDNRA ZNF141 ABAT TAF12 DMD MIPOL1 MAP7D1 RPH3AL LTBP2 NDUFB2 RFFL PSMB6 DIDO1 HSPB2 NDUFS2 ZNF682 SPARCL1 BBS1 GPT2 RANGAP1 PRDM15 PELI1 TP53I11 HNF1A HESX1 BEND3 ERCC6 NFASC RABIF TMEM17 RAI2 SLC16A1 SMC4 SRP19 BTBD9 HAAO SERPINH1 RABGAP1L TMEM175 CHST10 MAP2K1 MED22 THRB RABGEF1 ANXA6 MCTP1 SCMH1 TSPAN14 HIPK1 CTBS ZBTB38 CD93 PCYT2 MED8 FIS1 NCAPD2 ACOT7 POP1 ZDHHC7 ACTA2 CDH5 SLC2A1 PTPRS PSMG2 IL17RC SRD5A3 TRAPPC2L AKTIP IL1RAP HMGA1 UHRF1 PATZ1 CTTN SYT2 NDUFB8 CWC22 CASP7 STAT1 TUBGCP2 YTHDC1 TNFSF12 MRPS24 RAB17 RBM23 ZNF706 ZNF589 C5 FARSA ADCY6 IL1R1 COL23A1 ITGB5 SHMT2 ITPA KIFC3 ELK4 SLC39A11 RAPGEFL1 ADRA1B CRY2 ANGPTL2 SQSTM1 CALML4 RALGPS1 ZNF250 GNPNAT1 ZNF43 SGSH ATG10 TRIM22 BCOR TAGLN G3BP1 PDGFD ALDH1A3 USP4 HUWE1 SNW1 ARIH2 TMEM222 ACP6 NID2 ZFP90 SYNGR1 CLDN23 ODC1 FGD4 CARD10 CCT4 RPS18 SLC7A1 CDK10 NUP98 CRTC2 SLC29A1 NEDD4L SLC2A5 ASAP1 UBE2H LRCH4 ADIPOR1 DUSP8 ZNF609 PANK2 LMO7 RCBTB2 FLNA INSIG2 MED9 AMMECR1 ACER3 SLC5A6 TAF4B MLLT11 NDUFS5 PRPF4 DAAM2 ADCY3 CTHRC1 SLC37A4 FAR1 ZER1 CTBP1 ANO6 COL3A1 TK1 NLGN2 GRN F2R MAN2B1 VPS36 TGFB1 HPGD DUSP11 GABARAP TRAF3 OGDH ACYP1 RNASEH2A CDK17 MX2 PITPNM2 PABPC3 SEL1L SLC36A1 NID1 KDELR1 ZNF320 COX7C GART MRPL35 ZMIZ2 ITGB4 CACNA2D3 FBN1 DLG3 COL22A1 STON2 PKP4 UBE2A DCUN1D3 LIMCH1 FLOT2 DDHD2 SLC25A3 MN1 PRKAR1B ALDH18A1 RPL30 CDKN1A GTF3C5 VPS28 AARSD1 CISD3 CNFN IFI16 FGF7 ATP2B1 MTMR14 FIGNL1 WDR13 PAX8 BZW2 DRC9 UBXN4 ADD1 MORC2 CSNK1G3 PEG10 CD8A ZNF264 PIGQ SND1 GSS NDUFAF3 PACSIN3 ACSF3 VANGL2 CKS2 ELOVL5 ATP7A CHAF1B PRKCD TBXA2R CKAP5 ZNF860 SCOC DDAH2 CHST5 ULK2 PLK1 SOX12 FAM20B PAN2 HSPA4 TOX HNRNPUL1 FUT2 CPS1 TM9SF4 NLRX1 UBXN11 PCSK6 TANK STARD4 MPDU1 NDUFAF1 CPSF6 ERI2 SLC39A14 BIN3 WDFY3 CEP55 PTP4A2 KCNIP3 REPIN1 POU6F1 RGS16 DSE MIPEP TSEN2 RPS6KB1 ZNF777 BRCA1 ARHGEF6 NAV1 NRSN2 LYST TMTC1 RPS5 MT2A DIS3L2 PHC1 CCNF ADAM15 SIGIRR WWC1 BACH1 RPS6KC1 CAB39L KHDRBS1 CLEC5A TGFA PTER GOLGA1 MFSD1 ZBTB4 SLC35A3 ATG4D NSMCE1 HOXC4 MMD TUFT1 SH3BP5 PCNA PIGR SLC3A2 PLCB4 RPE ATPAF1 PDE6B PLAT ZBTB5 KCTD7 SEC22C BNIP3 TPST2 NAT14 CNN2 CDC27 COQ6 KLC4 UBA1 LOXL4 UBE2C VAMP8 CALU SHC1 FANCE KATNB1 GATAD2B LNX2 CCL5 VPS39 LCAT SP110 SLAIN1 DPY19L1 SEC61A2 MINPP1 CBX2 APOLD1 WDR43 HSBP1 B4GALT3 SCAMP5 RNPEP RBM6 ATP11C HM13 WDR48 STIP1 SIPA1L1 GPSM2 PRDX4 FANCI CLPTM1L MLLT6 SRGAP1 LIMS1 RHOT2 SP100 ZNF502 PKD2 GNL3 GPRC5B FRAT1 IDH3G ZNF227 ADAMTS13 UXS1 SHOC2 TGFB3 ARHGEF10L KPNA2 DNM2 TPM3 VCPIP1 RAB8A CPNE2 VGLL4 MCC AMPD2 FRMD6 CLIC4 LOXL2 FLI1 P4HA1 FAT1 TRAM1 PTRH1 NCAPG2 PDIA6 TRAPPC1 POLL FARP1 BLM ANXA11 DONSON FMO3 NAP1L1 HSPA14 DGAT2 USP22 PROM1 TMOD3 LYN SLC47A1 ITGB1 METTL8 CANT1 CABIN1 PITPNM3 SLFN13 JTB PIWIL4 RIOK1 TAL1 INTS1 EPN2 PTK2 TEF PPARGC1A PAFAH2 TMC7 SGTB PPFIBP1 QSOX1 WDR59 PPIL2 RBMS2 EMP3 ZSCAN18 SUPT7L TTLL4 TIPE1 RNPC3 SEMA4B CCNB1 NOP58 ZSWIM7 CIAPIN1 GBA2 FUT4 MRPL43 NCOA3 KCNE4 MAGT1 GARNL3 DCAF8 VEGFA FHL3 DENND5A SLC12A4 CDC25B EXOC4 PSMB2 FLVCR1 LRRC17 NOP56 DKC1 CUL4B THBS2 ZMAT2 TCEA2 ZNHIT6 CENPT FXYD2 PRNP GNB5 GNG2 TDRD3 HPS5 BDH1 HEG1 ZHX3 DHODH GORASP2 LDB2 CREM SSRP1 KIF3B TXNDC12 MAP1S MSL3 BSCL2 IWS1 KCTD2 SLC41A3 HOXA3 ALDH2 CCDC92 FHDC1 FGFR4 AGPAT3 EMX2 CCNE1 S1PR3 LYNX1 R3HDM2 RNF123 MGST2 BCAT1 DIRAS3 AXIN2 ME3 HIBADH APOBEC3B CSNK1A1 USP19 ITGA1 ABCC9 COL1A2 LRP1 AS3MT RABEP1 RECK CDK4 TSGA10 IRS2 DRC4 CADPS2 ITM2A IGF2 GABPB1 ATAD3C ENOSF1 EIF4A3 DNAJC5 LDLRAD3 PAX6 TRIP6 ACAA2 SEMA7A LTBP1 NUP62 ZNF517 SNRK ANO7 GJD3 NXN NPEPL1 LYAR SLC6A12 ZXDB VKORC1 DHX30 ZBTB2 HJURP IRAK4 RIMKLB NOTCH3 SLC16A9 PAK2 OCLN LIN9 GOT2 IPO9 SPA17 CDCA8 CAPRIN2 EIF2AK2 LGMN BCL10 GFOD2 PABPC4 ESM1 SLC39A7 TGFB1I1 ZHX2 ZNF506 KCTD20 PAFAH1B1 SCD5 ST3GAL1 CCT3 RAB27A WIPF3 ENC1 CNDP2 AURKAIP1 EGFL7 RACGAP1 HBS1L CBX5 YIPF4 USP39 GFPT1 TAF5 SACK1D ASPH MCRS1 TM7SF2 GLRX5 DDX41 PARP11 CABYR PBXIP1 SLC25A26 ZNF549 ELF4 MTHFSD HSPG2 ADORA3 NAT10 NRARP FBXO44 APLP2 SPRY1 CPNE5 PLEKHA2 RPP25 EIF1AD HHAT EDA2R MACROD2 CCT7 SSX2IP CNTN4 ZNF239 UBE3B NDRG1 TBL1XR1 CXCL10 B3GNT5 ITGA4 KRT7 HYLS1 INCENP HYAL1 FBXO24 ZNF526 CSGALNACT2 RHBDD2 AKNA PPIG KIF20B PLEKHB1 ZNF514 UAP1 STOM MARVELD2 NCAPH ABCB8 SHMT1 TRIB3 HS3ST1 R3HDM1 PSMB5 NEURL4 GCNT1 DEGS1 CIRBP PIGC BRD4 RB1CC1 CHD4 LRTOMT CDON LCLAT1 NFAT5 ZNF644 POU5F1B AP1S2 EPPK1 AUH ECT2 PPP1R8 SLC6A16 TRIP13 PRSS23 FOXRED1 ARPC2 NDUFA7 NACC1 RUSC1 PPM1M GDPD5 TEX2 SLC25A4 EMP2 AGPAT4 WWP2 BATF2 SYT15 THRAP3 RAPGEF2 ABHD14B EZH1 EFR3A ZNF146 RPS3 HMGXB4 AVPI1 AQP1 SENP3 WDR73 RAB3IP TUB ARID3A TBC1D12 FLT4 CENPF ARFRP1 COL6A2 BCL2L11 ASRGL1 CYP4F11 AOC3 UBA3 PEX14 CHST11 TTC39C CYB5R3 HTT POLM SMOC2 MRPS18B LDLR SH3PXD2A INHBA MRTO4 SAMD4B LRBA ENG EFNB1 F2RL3 CLCN5 ZDHHC3 ARSD RAB40A DTNB RABL2A RFC3 STMN1 SRRD KL PCIF1 SALL1 DDR1 ZNF37A LETM2 OSBPL1A OSMR ZNF746 TEAD3 DAB2IP COL14A1 ZNF611 GJA5 MFGE8 VANGL1 KIF1C PFDN2 LRRC59 TPM4 STC2 NRAS SCAI ANKFY1 CDH13 FSTL3 PKHD1 ATIC SH3TC2 MAD1L1 GTPBP4 HSD17B8 ZBTB41 RHOJ RAP1GAP2 ATG5 RAD21 OSBPL10 TXNRD2 PTGES2 QKI ISG20L2 MRPS25 ABHD4 PELO PPP2R3A CD59 SPAG1 TRIM13 ADM2 IP6K2 RAB36 CRAT MAGI2 PWP2 CEMP1 MCM2 TNPO1 EPB41L1 ZNF76 CSRP2 CDC25A ABCC10 PSMD1 GATM UBE2D1 FMR1 CALCOCO2 CCS NAPEPLD HSPA5 NDUFA13 IGFBP3 LAMA4 ALDOC MPPE1 SNPH CAMKK1 SNRPA1 GLIS3 CXCL16 SNAPC1 PTPRN2 CHML FLNC ZNF554 TOP1 MITF ABCC4 RDH13 ZNF217 ETNK2 SMPDL3A ANKRD9 HTATIP2 CAMTA2 STRADB ST14 UNC5B LEF1 RAN NSD1 GOLPH3 NFIA CACNB2 ZFR EPB41 PTGIS FAM3C ZNF101 SLC41A2 EDC4 GABPA IVD PDE3B PTBP2 CBS FNDC3B NUDT5 RRAD SEC23A BCL7A TBC1D2B EXO1 ATAD5 TXNRD1 DMAP1 AFAP1 GLOD4 ECHDC2 RAD51 FHIT USP6NL MAOB CD34 DNMT3B PIK3CG POLD3 PRPF40B BUB3 WDR54 NOLC1 ST3GAL5 SRPK1 MINK1 ZNF207 OSBPL2 GNE SLC19A1 PITPNA MBNL1 MYLK ACACB LRRC8C ZDHHC5 ALS2 CCT6A ZNF772 ALPK3 RBM47 ZNF544 SEMA5A MPV17 FZD7 PNMA2 SKIL RELT EGLN1 CHAC1 PYCARD PPFIA4 MAVS ADAM17 SPARC TTC19 THRA GEMIN5 CCDC57 CDKN1C STK33 KCNJ16 NT5DC2 CNTROB NRIP1 SIPA1L2 DAXX SOD1 ZNF274 GIGYF1 BCL9L DNAJA4 DDX51 DSC2 NR3C1 BCL2 LIFR HNRNPC DYRK4 DNAJC11 GDF9 PEA15 HNRNPF PLIN5 VRK1 MED7 DCDC2 PCMT1 TRIM66 NEK7 ZCCHC7 GIMAP4 SNRPB2 DNMBP GRTP1 MST1 TEX10 DRG2 RHOA SEC24D NUP210 PRMT7 WDR46 TM9SF1 PGM3 ZDHHC4 LMNB2 DFFB SMARCD3 TCF19 CAMK2B CCDC106 GRAMD4 JMJD8 STUB1 OLA1 BAZ2B SENP8 COL5A2 CLDN7 ZNF594 CACNA1C ABLIM1 MOGS DYNC2LI1 SERBP1 SKA2 ATP13A3 ASTN2 MRPL20 RBPMS XPR1 CYP26B1 DDX17 S1PR1 RAD52 ZNF419 CCDC80 DCAKD MYO1B STAMBPL1 SH3KBP1 HSP90AA1 AAK1 ARFIP1 USP2 MBNL3 CDKN3 FKBP4 MYO1C PRR4 FGF12 ARID5A SNX11 ABL2 BAG1 STEAP4 PIK3CA ITK MRPL1 ZNF177 PDE4D RAPGEF4 RPS4X SYNCRIP SLC7A2 TP53INP2 FZD1 SUPT16H AHCTF1 EDN2 SF3B4 KIFC1 RIMS3 PMF1 ESRRA EVI5 IFITM1 URB1 EXOC3 CAPG MSN RPS6KA1 IGFBP5 TNXB OCIAD2 DZIP3 MTHFD2 ELK3 TLR2 XKR8 RGS12 NUDT13 FAM8A1 EVC2 SPAG5 FREM2 PIP4K2A ERBB2 SAMD9 FTH1 RBM5 EIF4G1 LTV1 RGS5 NOTCH4 L1CAM STEAP3 ZNF518B ASB2 RECQL4 DIXDC1 ALG9 DGKZ PAOX PACS2 TFE3 NONO ADAR PADI2 TELO2 G6PD KLHL13 CYB5B BACH2 PIM2 SHPK BASP1 CPT1B RHOB PREP RAD17 PRR5L SNAI1 KLHDC2 SARS2 ZFHX4 INMT MAK16 UNC119B KLF8 RFTN1 DDX28 CTDSPL SBK1 FAM174B PLEKHG3 ZFYVE27 NME4 CNOT12 TNFSF13 DDX31 VPS52 PANK3 SLC7A7 CEP192 CDKL2 CSGALNACT1 XPA TMUB2 SPTBN5 SYNPO BLVRA ANK1 PDGFRB GPATCH2 MSRB3 SH2B1 SNRNP35 DBN1 GXYLT1 TP53INP1 RALGPS2 FXR1

Column: 41598_2025_24352_MOESM3_ESM.xlsx-kich-Genes
Genes (881): SMC4 BNIP3 CASZ1 NDRG2 THBD TMEM208 DAAM1 TMEM186 ADAM12 PPARGC1A TGFA CGNL1 RFC5 A4GALT SAMD9 PRKD3 ZNF165 LMO7 DNM3 PLIN5 KRT10 DRAM1 AP1S1 SIAH1 SAMD4B MAP1LC3B2 ACACB ABCF2 CYLD KCNS3 ARHGAP19 BCL9 SLC36A1 FLNC RABGGTB TBCA RNASEH1 RAB11FIP4 TNPO1 GINS3 SEC61A2 SUB1 SIGLEC15 GEN1 ANKRD9 POLE2 RTF1 SGSM1 RBM28 CDIPT LARP4B LTBP1 KDELR1 MAN1B1 NFAT5 N4BP1 NUAK2 CDH1 EVI5L SLC33A2 VMA22 EIF4G3 STEAP4 ZBTB7A COL18A1 RBPJ ALPL SSX2IP THOC7 VHL CCNE1 BDKRB2 OSBPL6 PTK2 RAD21 COL1A2 SORBS2 SH3BP4 MRPS30 RHOB TADA2A ARMC1 ARHGAP6 MAP7D3 TBC1D1 BTN2A2 SNCG ZBTB4 EPHA2 TRIP13 ZBTB45 MLH3 TBL1X SMG7 MLLT6 ZNF101 ACACA GRB14 RAB11FIP3 CLEC16A STXBP2 ACSL6 SLAIN2 ITPA CAPG NAV1 PPP2R2D APOLD1 SEPHS2 EPB41L1 NOP56 AKAP6 PSMD5 ZBTB22 EXO1 OGFOD1 PDPK1 FIGNL1 SSBP2 SACK1F RECQL4 FUT8 ANKRD11 CDKL2 E4F1 TCFL5 SHROOM2 FBXL4 DNAJB12 TMSB15A SMAD3 DDR1 HINT1 HEATR6 YEATS2 CLCN7 MICAL2 UTP23 LSM10 ZNF423 BRCA1 SLC26A2 HJURP ALDH4A1 CTSB ADD1 DEF8 ZNF682 EIF2AK2 TOP1MT MSH3 TSPAN17 CANT1 LTBP4 PRDM16 SEMA3G MEN1 DHX57 RABEP1 INCENP ZNF92 FAM3C MAPK14 VNN2 ITPKC EFNA1 IKBKE NHERF2 POLR2C ZNF558 PAX8 ATXN2L ERBB2 NCK1 UBE2Z ATP1B1 CDCA3 CRCP FZD1 EEF2 LHFPL2 USP35 ABCA2 NEK2 CHKB CTCF LIN9 TCF19 LPCAT1 ARSD AP1G1 KIF20B KRT8 ATG10 BAG1 ZNF22 BRD3 EBNA1BP2 UBA3 GRIPAP1 NFATC3 CRIP2 HMGN2 SCARF1 TACSTD2 SOX17 ITGB5 NUP98 KRI1 NOL9 CDCA8 TYMS MDC1 PTGFRN LMNB2 SMAD5 RAB3IP ZNF185 TNIP1 PLCG2 PXN HUS1 CIRBP ANK3 TACC2 SOCS2 MARVELD2 PRDX4 RB1CC1 WWP2 NFKBID IRF2BP1 DLG3 ALDH2 HSPB2 POLR1A SLC37A1 PDE6B USP11 AP3S2 PRMT5 ZNF445 PPP2R2A CDH11 ZNF805 EFNA3 HSD17B8 DNAJA2 ZNF132 ANXA4 SRRT ME3 ZFYVE27 SF3B3 ANXA6 ARIH2 TARS2 HDAC11 NPR3 RHPN2 ENC1 PIM3 TAL1 LRP3 TSR1 CLU XPOT TIMM8A GJD3 IMPDH2 CHD8 CCNB1 SRPX TIPIN RHOT2 CD34 ROBO4 KLC1 VPS8 DPM2 FAM111B HMOX2 KLHL3 PTRH1 RFC3 ZNF667 STK11 CSPG5 CLDN5 MRGPRF MANEAL GLIS2 AQP1 SH2D5 MRPS22 SRCAP SLC2A12 VPS37B PAK4 MRTO4 B4GALNT3 SPRY1 PML CORO1C POLR3E PTP4A2 FAM107A PSMB2 ZBTB34 VOPP1 TFEB CBX2 NUDT21 GFOD2 FBN1 TRIT1 GNAS UNC13C HGD CYB5R3 CTDSPL2 SLC1A4 TPI1 DONSON MTFMT BTG2 DOLK MYO18A AUH RPS2 NCAPD2 SHROOM1 ANKRD13C ABCA3 CDC27 BFAR BPGM SETBP1 CREBBP AHCTF1 TK1 FIP1L1 SFXN1 PLEKHA2 ZNF148 PPIF NFKB1 EVI5 ELF3 NCAPH ETNK1 RAB42 SLC25A13 LCAT SETD1A SPTBN1 AKT2 CIZ1 AMOTL2 TLK2 TPST2 ARL8A MAFK PDE2A LRP4 IPO9 SACK1H SLC7A6 HEXB RASIP1 OTUD7A TC2N DENND5A EPHB3 KIF15 ARHGAP17 OSBPL2 TMEM170A ATP13A3 TMEM231 DAXX SOX6 UBE2E1 NPEPL1 GLRX2 XK NCOA7 CYFIP2 PCNA PPP1R9A RPL13 KCNJ11 SNRPA1 PEG10 DHFR KATNB1 FBXL16 CAPN2 DUSP8 OLR1 AKTIP ITPRIP CDKN3 NDUFB8 SKA2 SPTBN2 PLAG1 ESR2 NOL11 FBXO4 ARF1 ZER1 NR4A1 CEP55 PGM3 ZBTB46 PTGES2 TNFRSF12A TIGD2 TMEM8B TMEM101 L1CAM COL5A2 TMEM204 SERTAD2 RAB27A MRPL9 POLR1C IKZF5 RDH13 VASN SCUBE3 NAT1 YRDC NFE2L2 TLE3 POP1 XYLT2 PLA2G4F KDM6B RPS6KB1 SPIN1 ITGA11 GABPB1 AVEN CDC25A JUP PPP1R8 SCAMP5 NCK2 SNRPG NDE1 MRPS14 MCM7 EXOSC6 ZNF229 SNX6 SLC2A1 KLRD1 ENTPD4 KIF3B BOC F2RL3 MAK16 CENPP FOXP4 NR4A3 SACK1D HOXB6 PHACTR4 ZXDB ZNF597 ATAD5 CHCHD4 NAE1 TTLL4 CSNK1G1 PTPRF CLIP2 DVL2 ZNF354A CARHSP1 POM121C COL8A1 BLCAP CKS2 PABPC3 COG8 ZNHIT6 CDK2 PON2 TEX2 ZMIZ1 APBA1 UHRF1 CHPF CENPQ STK33 SLC6A16 ANG RRAD WDR70 ERBB3 RABGAP1L SFMBT1 SRPK1 POLD3 CUZD1 SLC12A4 CKAP5 CLCC1 CGN ZNF107 CTDSP1 BRD8 RBMS2 CBX5 NR3C1 PTPN3 APLNR PBLD MYO6 DHX38 COL3A1 SPA17 MARK4 LIMS2 DSP PTCH1 ABCG2 IRF2 MIDN PALM DDX28 FASTKD5 CYB5B CDC25B CDON TST KIFC1 HDAC5 GPRIN1 PGGT1B EIF3I TSPAN9 P4HA2 STARD4 NUTF2 TSPAN1 FURIN PAIP1 G3BP1 TBC1D17 BLM SLC25A29 LTV1 MEPCE BCAR1 PNPLA4 ZNF431 PLD1 CALU SLC6A17 MYCBP HIPK2 DHX36 CHMP2A MAFB PBRM1 BLNK CCDC47 TUBGCP4 RNF150 SRP19 GHITM ZDHHC7 ACSF3 SNX1 POU5F1B DCLRE1C ABL1 NT5DC2 HOXD8 EZH2 PTCD2 RFC1 CPT1A PEPD MAP1A TRIM65 INPP5J DYRK1B SH2B1 SV2A DIAPH3 ZMYND11 RNPS1 EGLN2 FKRP ZNF37A UBE2I CEP120 ZNF326 CARD10 GLI3 GAL3ST1 CCDC14 CNNM4 CASP2 PTHLH SHISA9 KRT7 ZSWIM4 RORC NONO HLTF LITAF DAPK3 STMN1 PLOD3 ELL2 C5 ADNP2 ASPN TRIM24 BRCA2 IVD ZCCHC3 DCK CCNF ZNF589 SLC7A2 ZNF415 SLC19A2 FDPS MCM5 WDR59 SCNN1A ANGPTL2 HSBP1 DCAF8 FOXJ3 PLK1 EIF5A2 FBXO8 RAI2 UBXN6 SACS RACGAP1 RALGPS1 RAD51 ZRANB1 NR3C2 GOT2 ZFYVE1 UBE2C GPR108 INSR PIGQ CLOCK AGGF1 SHROOM3 GRB7 PANK3 VAV3 PHF19 FXYD2 MPHOSPH9 ZBTB43 MYEF2 BNIP3L TRIM36 P4HA1 PRPF40B CDCA7L KRT18 GNL3 EIF2B1 RNF144A PHF20L1 GPM6B CHAF1B CLDN23 SGMS1 RAD17 NCAPG2 ATN1 ECT2 TIMELESS NSMCE1 SLC25A4 FANCI E2F4 CEP164 CTDSP2 ESCO2 SRP68 HYLS1 FNDC3B FAF2 EXPH5 SLC38A9 HOXB9 TM7SF2 SEMA4D CCDC125 FAT2 DMKN MCM2 FRMD6 RUNX2 RANBP1 EPS8L2 RABGAP1 SUPT16H IER2 FBXO2 MGAT4B ZNF138 SLC45A3 CDKN2D SHANK2 TET2 MACC1 ALDOC NOTCH4 SPTB EHMT1 FOXRED2 HOXD3 FPGT EIF2S1 RAP1GAP ARPC1A PRMT7 LYST SMAD6 LYAR METTL2B ELOVL5 TAF12 PPFIA4 LRRC59 CUBN UBE2QL1 RPA3 SLC16A1 HPN ACER3 TMBIM1 NDUFB10 EIF4A1 DAB2IP ARHGAP29 ENO2 ARB2A PTCD1 MAPK3 GNG7 MYSM1 BCL7A YTHDF2 LIG1 TP53INP2 STUB1 TTC4 MBD6 CLDN4 PLCG1 CNDP2 EGFL7 MLF1 ATXN1L PTBP2 CSNK1G3 CDK10 RNF103 SELENBP1 CTBP1 PITPNM2 LCORL LACTB RHCG BUB1B IPO4 EPM2A ATP6V1C1 DOCK6 FOXD2 CNTROB RNASEH2A POLR3G TMEM127 LRRC8A TTPAL GEMIN5 EDC4 PAK6 SF3A3 GK5 ZNF793 GTF2A2 CASP8AP2 PPARGC1B ABHD4 ITPK1 TRAPPC6B PREP MGMT IFRD1 DRC4 NRARP CDKN1A FEM1A RFX1 PAG1 MED8 ACSF2 GEMIN4 SMYD3 CNNM2 RBPMS MTHFSD FCHSD1 GPRC5B NEBL C1QTNF3 HMGXB4 GPX7 ANKIB1 TIMM8B CCDC136 TUBA1C NOM1 PCGF2 CTHRC1 PPP1R3G USP32 POLA1 USP4 NEK4 SLC38A7 SLC25A25 SPAG5 ARHGEF1 HNRNPH1 TNXB TMEM119 GTF2H2C ANXA11 PLEKHG3 LETM2 CENPF MGRN1 SERPINB9 ACYP1 SGPL1 SAR1B SARS2 CRY2 CTCFL KPNA2 EFHD1 ZNF273 BRD1 ALOX5AP FIZ1 KLF6 ZNF264 DUSP28 FLT4 RBM47 FZD8 LPP KCTD21 CBX1 AZIN1 KCTD1 IPO11 LMLN SYNGR1

Column: 41598_2025_24352_MOESM3_ESM.xlsx-oesophagal-Genes
Genes (143): SNRPB2 CSRNP2 ZBTB7C SHPK HNRNPC TBC1D16 FZD7 COL9A3 SNRNP27 CORO7 RLIM CLCN7 TBC1D13 WDR81 AKAP10 PIGQ PTPN4 TOX2 GTF2I ACTR1B DGCR8 CRNKL1 WNT5B POM121C VOPP1 EXOC4 TMBIM4 ZNRF3 NLRC5 LZTS2 FTSJ3 SYNCRIP MT1F NDUFA1 LGALS8 GOT2 CCT4 THBD IDH3G TPM3 SDAD1 ZNF681 ENTPD4 HSBP1 VASN ANKFY1 TRMT2A EMB LLGL1 IER2 BTN2A1 APOE MCTS1 RGS16 GPR34 FRS3 SENP8 SEMA3B CTDSPL KCTD2 RBM15B DNAJA2 MPP1 ATF3 DNAJB1 FBXL5 TIMM17A ZNF165 YAF2 BZW1 SRP19 TRIM11 ADAP2 DYRK1B FGFR2 SLC25A5 CABIN1 LRBA RNF113A ZKSCAN1 TRAPPC6B CDKN1A MT1E DAB2IP FBXO24 GARNL3 NR4A1 TNFRSF6B BTG2 SOCS3 STC2 UBE2A RBMX URB1 TBC1D14 JMJD8 PIGA PAK4 ZC3H7B B3GNT2 RALGPS2 SP140L AKTIP HPS4 NONO SYNGAP1 PIGS INTS5 FIS1 UGT8 RGS4 GXYLT1 MAP1LC3B2 IER5 RELT FMR1 VPS29 DUSP1 CPT2 SETD1A EFNA1 NR4A3 PKP4 KRAS CIAPIN1 AFAP1 HSD17B14 NOTUM PPP2CA DDX42 RAP1B VANGL1 DNAJA4 KIAA1217 OTUD5 UBE2J2 MGAT5 CYB561 KCNN4 PACSIN2 DLG5 AKT2 TRIM65

Column: 41598_2025_24352_MOESM3_ESM.xlsx-endometroid-Genes
Genes (292): ALG12 NEIL2 HPS1 FXR2 PTCH1 EIF2AK2 ATF5 RABGEF1 SLC47A1 RAB11FIP4 PRKAG1 SMPD4 ZKSCAN3 GPS1 INF2 UBE2C SPATA2 TOB1 SPN SPTB BRD1 CRAT SCRN1 DCTPP1 PARP12 WWC2 TTC19 SOX13 CDK16 STX17 PPP1R16B SFMBT1 PELO ALDH3B1 ZNF554 ATXN10 PIGG DLGAP3 WIPI2 MX2 ELF4 ARHGEF3 UTP23 ABL1 CGN PINX1 DEGS1 CIT ZFP14 PHF23 FOLR1 UACA PRDM10 HOXB6 EMX2 HDLBP PLIN3 AKT2 INPP4A ZC3H7B ZNRF3 TRAF3IP2 TIGIT SLC6A9 ZBED4 EIF4E CD3E DCAF16 LRCH4 COX15 PARVG IFRD1 BMPR1A LMO2 PLXNA1 SPATS2L AXIN2 NOAZFP GRB7 EPS8L2 ATP6AP1 USP35 RANBP6 UBXN6 CTNNAL1 RPL3 DNAH17 TSNAX DPH5 LGALS3BP EFR3A EHMT1 FNDC3A ARL6IP5 BCL2 SNRPN YIPF2 CSNK1D RGS16 UBA3 MAST1 L1CAM ZNF587 TMC6 DET1 DSE DUS1L PPP1R8 MYO5C PITPNC1 HPS6 NPAS2 STX1A MRPS27 MAOB TNPO2 IFT38 RPS3A CDKN1C AASDH TPD52 DDX31 DGAT2 CCNH EID1 DNMBP TBC1D16 NPTX2 ZSCAN2 PRKCA RBM12B SMG5 ID3 GOLGA1 USP36 MUC20 TMEM184A ARHGAP17 CDKAL1 NLRX1 CLPTM1L PAK4 CCNE1 ZNF608 SAMD4B HNRNPUL1 FRAT1 MID1 PPP3CB NID2 MGAT4B CLDN4 AMOT TOMM20 KCNAB1 ERBB2 DAGLA VCP LEMD2 DNAJC8 ZNF557 BTF3 COL23A1 JAG2 IRAK4 NFYC LPAR1 CTCF CNOT3 MINPP1 COX19 S100B DDIT3 SFXN5 BCAP29 MKNK1 IRF5 CARD10 SLC25A17 SPAG5 DCUN1D3 PACS2 SLC12A7 ADAMTS8 LIMK1 GPRIN1 TBC1D14 CHURC1 BAHD1 FEM1A MGAT4A KRT7 MAP4K2 DCTN6 TOMM40 METTL9 TUFT1 FRG1 ZCCHC3 NECAB3 CCDC25 AKR1B1 CBFA2T2 SKP1 SPOP NUAK2 SUPT7L BCDIN3D C1QBP EXOC6 WDR82 HIPK2 ZBTB5 S100A11 RARA HGS ESD FZD9 SIRT7 CCDC22 RB1 EIF1AD HAUS3 PDCD1 GSPT2 XPNPEP3 SPIRE1 KDM4B HM13 BRD3 CCDC137 AP3M2 WWP2 LRP8 POU2F1 SLC3A2 RNF20 PABPC1L XPNPEP1 MTMR6 CXCR6 ORAI3 BLCAP TDRD3 FXN MTUS1 KSR1 CBS SNRNP40 PUS3 DDX41 PGM5 ZNF407 ALG9 PA2G4 MYO6 EEF2 CTTN TPST2 ZNF273 HSP90AA1 HOXB3 GEMIN4 TTC39C SS18L1 ZNF544 RAB37 NUDT13 WDR81 MLF1 DYNC1I1 OFD1 ARFGAP3 MTFMT LRRC8D PITPNA SRGAP1 TRIM2 GLOD4 FBXL16 PLAGL1 HPS4 MARK4 MORN4 RHOBTB1 WFS1 NFATC3 TEX10 STAMBPL1 MPG CYFIP2 PNKD

Column: 41598_2025_24352_MOESM3_ESM.xlsx-breast-Genes
Genes (1202): SLC25A29 PITPNM3 CCDC92 POLL RPL7A CCT3 ZHX3 PRKD3 SNX18 IRF2BP1 PAIP2B SLC6A8 HEXIM1 SUPT16H SART1 RBM14 RLIM RASL10B TIMELESS PAK1 ACSL1 CCDC125 CTNNBIP1 PHACTR2 SIX4 ERGIC1 ARFIP2 KCNE3 GFPT2 WWTR1 MBD6 HES6 REXO4 TBC1D15 DNAJB12 NGDN TSPAN1 BFSP1 SFXN5 PFKFB3 EMILIN2 HIBADH C1QTNF1 CUL5 FOXJ2 MGLL RNPEP TANK MDM4 TANC2 ANO7 SSPN TES TARS2 KCTD20 STARD8 DRC4 LIMS1 LGALS3BP USP21 TAF13 FZD3 EPS8 FBXW7 SLC43A3 TGFB3 LYNX1 FOLH1 CCNY FOXN3 METRN GRN SHE CPE CENPF MYO5C NDRG1 ALDH1A3 ATF5 COG8 TMOD2 CTTN ID3 RSRC2 AMOT WDR70 ATXN2L TAPBP RHOH ADARB1 ARB2A EGFR NPHP3 UBXN11 ATP11C GDPD5 DTYMK SAP30BP HDAC11 PXDN ATXN7L3 VEGFC ADCY3 KIFC1 CHST3 FYN FKBP4 GPNMB KLF12 ATP13A1 SBF2 HMGCL PDE1B DAAM2 CD81 VAMP8 LSM6 RNPS1 MYADM KCTD6 FSTL1 AUH NECAB1 TOMM40 NINJ1 MPP1 NDEL1 NTHL1 HNRNPL GINS2 ADK EHMT2 RBMS1 TMEM184A CDCA3 CCDC80 C1GALT1 ATP8B1 MEF2C RNF10 FAM3C RAE1 CSNK1D PPARA RPS6KA1 EEF2 KLF11 PIGA MAP1LC3B2 ACIN1 ULK1 ITGB3 TOB1 UCHL3 PPM1G PTCD1 BTNL9 RFXANK TCEAL7 KDM2B WASF3 TRIM11 CCDC137 MITF JAZF1 BCL2 NID1 GABPA NDUFA7 CACNB3 LCA5 DYRK1B ERCC1 KPTN LMAN2 FIS1 SPAG16 NFKBIE GNE EPDR1 FAM107A PTPN7 NDUFB10 TIMM8A HNRNPAB JMJD8 POLR3E SLC7A6 SPATS2 DMTF1 ETFA NR3C1 GPATCH2 STRBP ASPH PARP10 TBC1D2B NPAS2 CLN6 PLEKHM3 C1QTNF2 NUP210 AMOTL1 EPM2A OSBPL3 DISC1 XYLT2 MCC PRKCD UBE2C STX7 HSPB2 FNDC3B SLC25A37 DNM2 DOCK9 AMOTL2 FUT4 EXT1 LPAR2 FBXL16 TYMS USP46 RECQL4 ADO ARF3 RASL11A SEMA4B MARVELD1 NEFH PTCH1 TWIST1 TRIM2 LRRC8A LIG1 CTSZ TMC8 UBE4A ROBO4 FMNL2 NOSIP MAPT FOLR2 PLXNA4 ATP6V0E2 LAYN MRPL52 MALT1 HBS1L ARL8A FAT4 ZFP90 ZNF667 RARS2 PSMC5 CCL8 ZC3H12B GRTP1 MTMR2 NECAB3 TNK2 HK1 SRP9 AOC3 NFKBIL1 HJURP SGPL1 SAR1A ZBTB22 SIRT6 MT1X LAMC2 EFS MCRS1 SACS VPS52 PYCARD ARHGEF1 ETV1 SEC16A KLHL3 FGFR3 NACC1 FLT4 APCDD1 LMO2 ST6GAL1 DNAJC7 VASN TUT1 CHMP2A GPRASP2 PGBD5 ZNF672 GRID1 B3GNT2 ATG4D PPP1R12B LDLRAD3 SRCIN1 CAV2 ZNF283 RAVER1 SNAP47 RCBTB2 HOXC8 NME2 PDGFD BIRC5 CDKN1C ENPEP IMMP2L E4F1 IL1RAP VAV3 TK1 HMGN1 MOGS DDX42 LYSMD3 VPS37C SNRPB APLP2 SERTAD2 PRKCA RECK MTX1 NCOA7 SPTBN5 SNTB1 USP5 CDH6 BRD8 CCDC106 PGM1 NEK7 CD59 FGF7 SRCAP RAB12 STAT1 ARNT2 ST6GALNAC3 PIM2 ADAMTS5 RNF220 FGF2 ENTPD6 TNRC6C HSD17B8 TBPL1 ZNF587 UBE2D1 IRF7 BTG3 PHF23 RAB11FIP3 TLR1 PDE7B EIF4H SMARCD2 ZNF589 DDX41 GPRC5B GNG2 PSEN1 CUL4B CSDE1 VAMP3 ATG16L1 PDZD2 ELOF1 MYB NOC2L GULP1 GEMIN7 HECW2 SOX12 EIF4A3 LCP1 MGRN1 CCNG2 AKAP12 CIAO1 NXN MAP4 EIF6 CDC42EP3 SNX22 EHHADH RGS12 HAUS2 IGF2R AZI2 CNTROB PCDHB14 GRIPAP1 DBNDD2 DMAP1 TPBG OXCT1 PKD2 PCGF2 INSIG2 BUB3 CANT1 RHOT2 SACK1H HNF1A RGL1 RALGPS1 FAU NCOA5 RPS2 PDE3B PELP1 LUC7L PAK4 IFT140 ABCG1 TIGD5 IFITM1 ZNF487 CBFA2T2 ARHGEF18 NRSN2 MCTS1 RAB1A EPS8L2 CORO1A MCM5 MAP3K10 ABCC4 BCAT1 TNFRSF10D BTBD3 IFRD1 ZNF423 HMGN2 CCDC22 ZBTB47 ARMC1 MAPRE2 LPAR1 DTX4 TFPT NFU1 STK11 FGD4 ZMAT2 MAP1B SH2B3 ANXA1 TYMP AGTPBP1 APBA3 BTG2 CD36 ARSG COG2 SPOP KLF8 EPHA2 GNAL NUAK2 POLM ZFHX4 EFNA1 LDLRAP1 OSBPL10 ATG5 APBA1 MEN1 RPL27A KCNJ11 TEAD1 ZNF609 KRT8 AAK1 PKN1 BCL9L LPIN1 ATG10 GON4L OTUB1 WDR54 CHD8 EFNB1 RTN4 ZNF652 KRT19 TUBA1A ENSA STARD3NL SIRT7 PAIP1 TOR3A FBXO8 SBNO2 DGKD QKI RNF130 DSE AGFG1 ZNF300 MCFD2 MRPL1 AKT3 ELF3 LRRC4 SETD1A SIGIRR SIRPA MSL3 FARSA SLC25A18 KRI1 LDB2 AFAP1L1 TFPI UNC50 TRAK1 CABIN1 TFE3 CNRIP1 TMTC1 KRT18 SEMA6D SPOCK2 B4GALT5 ZNF138 PPFIBP1 ABCB8 USP36 KCNMB1 MAST3 MID1 BACE2 RAB1B ZFAND1 RB1 HS3ST1 RPS18 THBD PNN ZNF174 MEST CSRP2 SBK1 DDX51 CCNF DIAPH2 IER3 CCT4 FHL2 LHFPL2 SGCB EXTL3 TAL1 SYT15 SLC1A4 MSRB3 TMEM17 ITGB1 ABCB7 TIMP3 PARVG ERBB3 IGF2BP2 LAMP2 SSX2IP TMEM88 FZD1 VNN2 TMEM167A RBMS2 ZBTB7B NAT1 ANXA3 RNF144A MSN CXCR4 ITGA1 PPARG SH3BP1 ZNF664 ZMIZ2 ZNF76 HIC2 RPL8 CELSR2 ACSS1 UBE2A MAP1A PUS1 CENPP PFDN5 PHRF1 ZDHHC4 SUMO2 SNF8 SH3D19 RNASEH2A DDAH1 PRDM16 PUS3 ANKRD6 NCDN KIAA0319L ATP7A CCNDBP1 MST1 RAPGEF2 CTBP1 ILF3 METTL9 PCDHB6 BSCL2 NUBP2 PIK3R2 B3GNT5 NDN MYO9B LRCH4 PRRT2 PRKD1 CEP68 DHDDS CAMK2G SMAD6 GATA3 HBB ADIPOR1 NOP2 LEF1 SOCS5 ALPK3 P4HA2 PPP4C DSC2 TLE3 ZEB2 TRAF7 PEX11B PAOX EZH2 AKAP6 TMEM115 PELO TLR2 ARL4A SLC12A7 CORO1B PCYT1A SHMT1 BATF ACTA2 GOLGA3 SGSH PNKD SNW1 SYNPO ANO6 SLC29A4 SAMD4A SPN ACO1 ZNF444 MMD RAB13 FRMD4A S100A10 U2AF2 PDRG1 TM9SF4 MAPK10 MAPK14 PCYT2 POLR2I MYO1E RND1 SMAD5 STRN4 FYTTD1 HEG1 AVEN FBXO17 PPM1F ADAR COMMD6 NOTCH4 CHN1 IRF2 USF1 DIXDC1 SPTBN1 RCAN1 RTKN GPM6B CLIC4 RAB3A PRNP SPRY4 CXCL10 CFAP184 BRD4 AFMID PABPC4L CSNK1G1 TMEM231 PDCD4 TTC7B C2CD2 ABCA1 PTMA DMD RGS3 ZNF473 ANP32A TIMM13 CNOT3 FANCF CALD1 RABGAP1 DHX30 SLC30A4 POLR2G TNS1 NR1D2 TELO2 NR5A2 STXBP2 IPO4 CASZ1 MAGT1 NCALD FOXP3 CYB5R3 SMPD4 PPP1CA BNIP3 STC2 TMBIM1 EVL LRRC61 POLR3G HSPA2 RAB9A TSC2 SLC25A13 OSMR GPR132 ALG9 NCOA4 TGFBI YY1AP1 KCTD10 EGLN1 ZNF326 VPS25 KIF24 RAB3IP SH3KBP1 PACSIN3 QRSL1 PAPSS2 FXYD6 POPDC2 EDF1 SGK3 NAT14 ORAI2 RPTOR LGMN CPSF1 MTA1 RAPGEFL1 DNPEP RFTN1 GIPC1 PTGIS PLD1 EML1 HNRNPUL1 DDX54 EP400 SLC39A6 NDUFA13 AFF3 SYT1 ATP2B4 DAXX KIF22 CAPG TIMM10 WNT5B FDX1 ALDOC HSD17B7 OTUD3 TUB ENOSF1 SLC25A33 MFGE8 ARHGAP21 DAB2IP PGRMC1 EIF5A2 ARHGEF19 SAC3D1 IGFBP3 WWC2 CKS2 ASS1 WIZ EHMT1 EMP1 CLSTN3 PIK3CA PIGQ CYB561 ITPA NAV2 SNRPA TIGD2 ARL4C CALM1 GATAD2A UBE2Z BLVRA LATS2 PQBP1 PELI1 CYFIP2 KIF1B SLC19A2 HMGA1 FAT1 YDJC YIPF4 MOCS1 PARP12 LPXN ANAPC5 OPRL1 SSNA1 RAB11FIP4 CLCN7 RHOC GFOD2 CTTNBP2NL SEC23A INPP5J SNAI1 PABPN1 PREX1 UNC45A SRPX2 CYB5B GPS1 MYOM1 RIMS3 EDA2R ZNF385A ESCO1 CD109 MAP2K3 EPB41L2 KCNJ2 ARL6IP4 SMPD3 THRAP3 IL17RA IL6R NMNAT2 VMA22 MTA3 TMEM170A ACER3 IWS1 HNRNPC MRGPRF LRP4 GBA2 EI24 PMP22 KLHL27 SEMA4D LRRFIP2 CORO1C CUBN HNRNPF JTB AGPAT4 LOXL4 UBE2E3 SCHIP1 S100A14 CDC50B AP1S2 ACSL4 SGMS1 RORC TUFT1 ABCC9 SLC4A2 NUP62 CXCL12 TAF1D COASY TRMT11 POFUT4 KCNAB1 WDR73 FIP1L1 ERG MYLK FANCG CSK MTFR1 EHD2 SCRN1 CAPN2 PRKX MALL SMC4 IL1R1 DGAT2 ARF1 HERC3 AARS2 IFI30 AHNAK2 SREBF1 FN3K ZHX1 SRPX SLC23A2 ARHGEF10L MEF2A SLC25A22 AMBRA1 TTC39C UBE2E2 RAB8A PPAN RUSC1 SPTB PMF1 LIMS2 IQSEC1 CTNNAL1 REPIN1 NSUN5 PTPN14 ANGPT2 PTCD2 UHRF1 CD22 UBXN2A RUSC2 SARS2 FRAT1 CERKL RNF123 GRB10 FAM50A NHP2 SMARCA4 FBXO6 SP100 PCDHB2 DTX3L CEP55 SYMPK IL18 DAB2 STUB1 KBTBD6 SLC20A2 CSGALNACT1 TBCB ARFGAP3 SPSB1 CLCN5 CD34 CELSR1 TNPO2 CHD2 NCK2 HDAC4 NDE1 TGIF1 SDHD MEI1 PAFAH1B1 RHOBTB1 MYO6 EXOC6 PSMB5 HYAL1 DENND2A PDE2A RBM6 CDH3 PARP9 EGLN2 PLEKHH2 GNAI1 KLHL20 RND3 ZNF92 AGTRAP NAE1 SH3BP2 HSPA4L CYB561D2 NOD2 ABCA3 DUS1L SHROOM4 GALNT6 ACSF2 TMEM126B CDH5 SNN FAM111A NUCLEOLIN POU6F1 TRAF2 KANK2 MRAS CAB39L MED16 WDR41 USP25 CYP26B1 HIVEP2 TECR CARD11 SRRT ARHGEF7 EXTL2 TRAF3IP3 DDR1 CREB5 CIRBP PRPF40B MAP7D3 ZNF101 FN3KRP CCL5 RPL36 TMEM43 EEF1D TM9SF1 CXCL11 SH3TC2 EPAS1 RALB NNMT ERCC8 CHTF18 DRAP1 ARFRP1 HGS MXI1 ZNF512B DDAH2 FKBP9 ABLIM1 TRMT2A TRAF1 DSEL ABCG2 LIMK1 MAPKAP1 PATZ1 CIT MPG SLC35B4 PLAGL1 TPM3 RPSA SNRNP35 RNASE1 PFDN6 LAMA4 STARD5 SLC35C1 IRF9 NLRX1 CNDP2 KCTD12 GPX3 PHB2 MAP1S ADPGK SURF2 RHOU LTBP1 RAP1B PAX6 FAM120A CREM CXCR6 ZNF681 ANXA4 UTP23 RARA DLG5 CPM NCOR2 TTC19 CHD4 ABCC5 S100A9 LIMCH1 PSMB8 AURKAIP1 IP6K2 CCDC57 CALU RRAS2 PTPRS PAFAH1B3 PITPNM2 SERPINA3 MGST1 PPP2R3A CASP7 PPA2 ZBTB48 PLSCR4 LLGL1 MCM2 ISYNA1 RSU1 SLC16A1 CCL22 AUP1 SOD3 BLNK TEF ACVR1 ZFAND6 ETNK1 DHX37 CXXC1 CDKN1A SGTB RFX1 PASK PAM SECISBP2L EIF3G UGP2 FLYWCH2 FCF1 SDC2 ADD3 CSF1 FZR1 BACH1 CPT1B RELB SLC27A4 TBCEL AXIN1 GPT2 CRNKL1 MBNL2 TMC7 ESD LSS CDK11A SLC26A2 CCR5 APOBEC3D SIPA1L3 SGMS2 VCL HAX1 PARM1 NYNRIN GYG2 TBX15 GIGYF1 ZNF347 SNCG ABAT DCUN1D3 PTPRG CDH13 MB FUT8 PLEKHB2 RFX5 USP18 YWHAQ FMO3 OTUD7B

Column: 41598_2025_24352_MOESM3_ESM.xlsx-Bile_duct-Genes
Genes (59): IFIT5 MAP3K1 FXR2 TNFSF13 FUT4 TNFAIP8 BNIP3 SIX4 TMEM107 FOXP4 IL21R ZNF516 UNG CDK14 CH25H GABARAP EIF5AL1 IRF7 RAB9A SGSH SLA2 CPT1A RAD17 SP110 C1QBP LNPEP DYM SLC25A17 PLCG2 SLC25A4 MPDU1 HAT1 MNAT1 PURB MRPL21 NXT2 NEURL4 SENP3 PIP4K2A SDC1 POU2F1 PSMB6 CENPQ VPS25 PITPNA GABRB3 PHRF1 ABCA4 MACF1 PIWIL4 RCAN3 SERPINA3 CC2D2B NDUFV1 RABEP1 SNAPC1 GTF2F2 FOXP1 CEBPB
